Paper: PMC7610616
Gene lists read by software from the paper's tables and supplementary files (Rummagene). Names were converted to human gene symbols, whatever the organism studied; row order is not kept.

Column: EMS118410-supplement-Supplementary_File_1.csv--Gene_Name
Caption: targeted the entire COSMIC panel (717 genes) excluding those with no given genomic coordinates (**Supplementary File 1**)
Genes (713): A1CF, ABI1, ABL1, ABL2, ACKR3, ACSL3, ACSL6, ACVR1, ACVR2A, AFDN, AFF1, AFF3, AFF4, AKAP9, AKT1, AKT2, AKT3, ALDH2, ALK, AMER1, ANK1, APC, APOBEC3B, AR, ARAF, ARHGAP26, ARHGAP5, ARHGEF10, ARHGEF10L, ARHGEF12, ARID1A, ARID1B, ARID2, ARNT, ASPSCR1, ASXL1, ASXL2, ATF1, ATIC, ATM, ATP1A1, ATP2B3, ATR, ATRX, AXIN1, AXIN2, B2M, BAP1, BARD1, BAX, BAZ1A, BCL10, BCL11A, BCL11B, BCL2, BCL2L12, BCL3, BCL6, BCL7A, BCL9, BCL9L, BCLAF1, BCOR, BCORL1, BCR, BIRC3, BIRC6, BLM, BMP5, BMPR1A, BRAF, BRCA1, BRCA2, BRD3, BRD4, BRIP1, BTG1, BTK, BUB1B, CACNA1D, CALR, CAMTA1, CANT1, CARD11, CARS1, CASP3, CASP8, CASP9, CBFA2T3, CBFB, CBL, CBLB, CBLC, CCDC6, CCNB1IP1, CCNC, CCND1, CCND2, CCND3, CCNE1, CCR4, CCR7, CD209, CD274, CD28, CD74, CD79A, CD79B, CDC73, CDH1, CDH10, CDH11, CDH17, CDK12, CDK4, CDK6, CDKN1A, CDKN1B, CDKN2A, CDKN2C, CDX2, CEBPA, CEP43, CEP89, CHCHD7, CHD2, CHD4, CHEK2, CHIC2, CHST11, CIC, CIITA, CLIP1, CLP1, CLTC, CLTCL1, CNBD1, CNBP, CNOT3, CNTNAP2, CNTRL, COL1A1, COL2A1, COL3A1, COX6C, CPEB3, CREB1, CREB3L1, CREB3L2, CREBBP, CRLF2, CRNKL1, CRTC1, CRTC3, CSF1R, CSF3R, CSMD3, CTCF, CTNNA2, CTNNB1, CTNND1, CTNND2, CUL3, CUX1, CXCR4, CYLD, CYP2C8, CYSLTR2, DAXX, DCAF12L2, DCC, DCTN1, DDB2, DDIT3, DDR2, DDX10, DDX3X, DDX5, DDX6, DEK, DGCR8, DICER1, DNAJB1, DNM2, DNMT3A, DROSHA, EBF1, ECT2L, EED, EGFR, EIF1AX, EIF3E, EIF4A2, ELF3, ELF4, ELK4, ELL, ELN, EML4, EP300, EPAS1, EPHA3, EPHA7, EPS15, ERBB2, ERBB3, ERBB4, ERC1, ERCC2, ERCC3, ERCC4, ERCC5, ERG, ESR1, ETNK1, ETV1, ETV4, ETV5, ETV6, EWSR1, EXT1, EXT2, EZH2, EZR, FAM131B, FAM135B, FAM47C, FANCA, FANCC, FANCD2, FANCE, FANCF, FANCG, FAS, FAT1, FAT3, FAT4, FBLN2, FBXO11, FBXW7, FCGR2B, FCRL4, FEN1, FES, FEV, FGFR1, FGFR2, FGFR3, FGFR4, FH, FHIT, FIP1L1, FKBP9, FLCN, FLI1, FLNA, FLT3, FLT4, FNBP1, FOXA1, FOXL2, FOXO1, FOXO3, FOXO4, FOXP1, FOXR1, FSTL3, FUBP1, FUS, GAS7, GATA1, GATA2, GATA3, GLI1, GMPS, GNA11, GNAQ, GNAS, GOLGA5, GOPC, GPC3, GPC5, GPHN, GRIN2A, GRM3, H3-3A, H3-3B, H3C2, H4C9, HERPUD1, HEY1, HIF1A, HIP1, HLA-A, HLF, HMGA1, HMGA2, HNF1A, HNRNPA2B1, HOOK3, HOXA11, HOXA13, HOXA9, HOXC11, HOXC13, HOXD11, HOXD13, HRAS, HSP90AA1, HSP90AB1, ID3, IDH1, IDH2, IGF2BP2, IKBKB, IKZF1, IL2, IL21R, IL6ST, IL7R, IRF4, IRS4, ISX, ITGAV, ITK, JAK1, JAK2, JAK3, JAZF1, JUN, KAT6A, KAT6B, KAT7, KCNJ5, KDM5A, KDM5C, KDM6A, KDR, KDSR, KEAP1, KIAA1549, KIF5B, KIT, KLF4, KLF6, KLK2, KMT2A, KMT2C, KMT2D, KNL1, KNSTRN, KRAS, KTN1, LARP4B, LASP1, LATS1, LATS2, LCK, LCP1, LEF1, LEPROTL1, LHFPL6, LIFR, LMNA, LMO1, LMO2, LPP, LRIG3, LRP1B, LSM14A, LYL1, LZTR1, MACC1, MAF, MAFB, MALT1, MAML2, MAP2K1, MAP2K2, MAP2K4, MAP3K1, MAP3K13, MAPK1, MAX, MB21D2, MDM2, MDM4, MECOM, MED12, MEN1, MET, MGMT, MITF, MLF1, MLH1, MLLT1, MLLT10, MLLT11, MLLT3, MLLT6, MN1, MNX1, MPL, MRTFA, MSH2, MSH6, MSI2, MSN, MTCP1, MTOR, MUC1, MUC16, MUC4, MUTYH, MYB, MYC, MYCL, MYCN, MYD88, MYH11, MYH9, MYO5A, MYOD1, N4BP2, NAB2, NACA, NBEA, NBN, NCKIPSD, NCOA1, NCOA2, NCOA4, NCOR1, NCOR2, NDRG1, NF1, NF2, NFATC2, NFE2L2, NFIB, NFKB2, NFKBIE, NIN, NKX2-1, NONO, NOTCH1, NOTCH2, NPM1, NR4A3, NRAS, NRG1, NSD1, NSD2, NSD3, NT5C2, NTHL1, NTRK1, NTRK3, NUMA1, NUP214, NUP98, NUTM1, NUTM2B, NUTM2D, OLIG2, OMD, P2RY8, PABPC1, PAFAH1B2, PALB2, PATZ1, PAX3, PAX5, PAX7, PAX8, PBRM1, PBX1, PCBP1, PCM1, PDCD1LG2, PDE4DIP, PDGFB, PDGFRA, PDGFRB, PER1, PHF6, PHOX2B, PICALM, PIERCE2, PIK3CA, PIK3CB, PIK3R1, PIM1, PLAG1, PLCG1, PML, PMS1, PMS2, POLD1, POLE, POLG, POLQ, POT1, POU2AF1, POU5F1, PPARG, PPFIBP1, PPM1D, PPP2R1A, PPP6C, PRCC, PRDM1, PRDM16, PRDM2, PREX2, PRF1, PRKACA, PRKAR1A, PRKCB, PRPF40B, PRRX1, PSIP1, PTCH1, PTEN, PTK6, PTPN11, PTPN13, PTPN6, PTPRB, PTPRC, PTPRD, PTPRK, PTPRT, PWWP2A, QKI, RABEP1, RAC1, RAD17, RAD21, RAD51B, RAF1, RALGDS, RANBP2, RAP1GDS1, RARA, RB1, RBM10, RBM15, RECQL4, REL, RET, RFWD3, RGPD3, RGS7, RHOA, RHOH, RMI2, RNF213, RNF43, ROBO2, ROS1, RPL10, RPL22, RPL5, RPN1, RSPO2, RSPO3, RUNX1, RUNX1T1, S100A7, SALL4, SBDS, SDC4, SDHA, SDHAF2, SDHB, SDHC, SDHD, SEPTIN5, SEPTIN6, SEPTIN9, SET, SETBP1, SETD1B, SETD2, SETDB1, SF3B1, SFPQ, SFRP4, SGK1, SH2B3, SH3GL1, SHTN1, SIRPA, SIX1, SIX2, SKI, SLC34A2, SLC45A3, SMAD2, SMAD3, SMAD4, SMARCA4, SMARCB1, SMARCD1, SMARCE1, SMC1A, SMO, SND1, SNX29, SOCS1, SOX2, SOX21, SPECC1, SPEN, SPOP, SRC, SRGAP3, SRSF2, SRSF3, SS18, SS18L1, SSX1, SSX2, SSX4, STAG1, STAG2, STAT3, STAT5B, STAT6, STIL, STK11, STRN, SUFU, SUZ12, SYK, TAF15, TAL1, TAL2, TBL1XR1, TBX3, TCEA1, TCF12, TCF3, TCF7L2, TCL1A, TEC, TENT5C, TERT, TET1, TET2, TFE3, TFEB, TFG, TFPT, TFRC, TGFBR2, THRAP3, TLX1, TLX3, TMEM127, TMPRSS2, TNC, TNFAIP3, TNFRSF14, TNFRSF17, TOP1, TP53, TP63, TPM3, TPM4, TPR, TRAF7, TRIM24, TRIM27, TRIM33, TRIP11, TRRAP, TSC1, TSC2, TSHR, U2AF1, UBR5, USP44, USP6, USP8, VAV1, VHL, VTI1A, WAS, WDCP, WIF1, WNK2, WRN, WT1, WWTR1, XPA, XPC, XPO1, YWHAE, ZBTB16, ZCCHC8, ZEB1, ZFHX3, ZMYM2, ZMYM3, ZNF331, ZNF384, ZNF429, ZNF479, ZNF521, ZNRF3, ZRSR2
